Paper: PMC3670583
Gene lists read by software from the paper's tables and supplementary files (Rummagene). Names were converted to human gene symbols, whatever the organism studied; row order is not kept.

Column: v1.xml-Table_3-Symbol
Genes (82): AFF1 ALDH6A1 ANKS1A ATP6V1C2 ATRAID BFSP1 CLN8 CMTM6 CTLA4 CYB561 CYTH3 DAW1 DCUN1D5 DHDDS DNAH3 EIF2AK2 GCDH GIMAP2 GJA4 GOLM1 HPS3 HSPA14 HSPBAP1 IFI27L1 IGSF3 IL12RB2 INPP5A KCTD3 LAT LCOR LRPPRC LSM14A LUC7L MTOR MTUS1 NACA NCOA6 NOAZFP NPR1 NPY1R NTPCR OAZ2 OPA3 PAN2 PANK1 PARK7 PEX14 PFKFB2 PLAAT4 PPRC1 PSEN1 PYGO1 SCAND1 SCP2 SHMT2 SLC35A3 SLC35B3 SLC45A3 SND1 SPATC1 STX10 SYNC TES TMCO1 TMEM128 TMEM184C TMEM74 TNNT1 TOMM34 TSFM UBAC1 UBE2B UBE2D1 UBE2V2 UBXN8 UFL1 XPC ZDHHC12 ZDHHC14 ZNF211 ZNF345 ZNF426
